Source: Rummagene, which extracts columns of genes from supplementary tables. Genes are given as human symbols even where the study used another organism, and not in the table's order.

Genes (12): ACAN, ADIPOQ, BGLAP, HGF, IL10, IL6, NANOG, POU5F1, PTGS2, RUNX2, SOX2, SOX9
Column: 13287_2021_2444_MOESM1_ESM.docx-1-Gene
Caption: The procedure of FCM was conducted as we recently described [9, **1**]  Additional file 1: Additional Information. The details accompanied with the main manuscript including Additional Table S1-S2 were listed

Genes (1485): AAMDC, ABCF2, ABRACL, ACOT7, ACOT8, ACOX3, ACTA2, ACTB, ACTG1, ADAM33, ADAMTSL5, ADARB1, ADISSP, ADRA1D, ADRA2C, ADRB2, AFP, AGPAT2, AIP, AK6, AKR1B1, ALDH1A1, ALDH1B1, ALDH2, ALDH3A1, ALDH4A1, ALG14, ALKBH7, ALYREF, AMIGO2, ANAPC11, ANAPC13, ANAPC7, ANKRD1, ANKRD2, ANKRD39, ANKRD9, ANKS3, ANO2, ANO3, ANTKMT, ANXA1, ANXA10, ANXA2, ANXA3, AP1S3, AP2S1, APIP, APRT, AQP3, AQP8, ARHGDIG, ARL16, ARL2, ARL3, ARL4A, ARL4D, ARPC1A, ARPC3, ARPC4, ARPC5L, ARTN, ASCL5, ASPHD1, ASRGL1, ATAD3A, ATG3, ATOX1, ATP10A, ATP5F1C, ATP5F1D, ATP5F1E, ATP5IF1, ATP5MC1, ATP5MC3, ATP5ME, ATP5MF, ATP5MG, ATP5MJ, ATP5MK, ATP5PB, ATP5PD, ATP5PF, ATP5PO, ATP6V0B, ATP6V0D1, ATP6V0E1, ATP6V1D, ATP6V1E1, ATP8B1, ATRNL1, AURKAIP1, AVEN, B3GALT2, B3GALT6, B3GAT3, B9D1, B9D2, BABAM1, BAD, BAG1, BBLN, BCAR3, BCAT2, BCCIP, BCL2L12, BCL7C, BEND7, BEX1, BEX3, BID, BLCAP, BLOC1S1, BLOC1S2, BLVRA, BOLA3, BOP1, BORCS8, BPNT1, BRI3, BRIX1, BRMS1, BTBD6, BTF3, BUD23, BUD31, BYSL, C12orf56, C12orf57, C12orf75, C15orf61, C19orf25, C19orf81, C1orf122, C1orf198, C1orf35, C1orf52, C22orf15, C3orf52, C5orf46, C8orf34, C8orf48, C8orf58, C8orf76, CACYBP, CALB2, CALD1, CALM2, CALY, CAMTA1, CAPG, CAPN2, CAPSL, CASP3, CATSPERH, CAV2, CAVIN2, CAVIN4, CBR1, CBR3, CBY1, CCDC107, CCDC12, CCDC124, CCDC137, CCDC152, CCDC157, CCDC167, CCDC190, CCDC28B, CCDC81, CCDC85B, CCER2, CCL13, CCL26, CCM2, CCN1, CCN2, CCN5, CCND2, CCND3, CCNH, CCNQ, CCT3, CCT7, CCZ1, CD24, CD274, CD9, CDC26, CDC34, CDC37, CDC42EP5, CDH4, CDH8, CDK15, CDK5, CDKN2A, CENPS, CENPW, CENPX, CERKL, CERS1, CFHR1, CFL1, CHAC1, CHAC2, CHCHD1, CHCHD2, CHCHD5, CHCHD6, CHCHD7, CHD4, CHLSN, CHMP2A, CIAO2B, CIB1, CISD1, CISD3, CITED2, CITED4, CKB, CKS1B, CLDN1, CLDN11, CLDN5, CLIC1, CLIC3, CLMB, CLTA, CLTB, CMC2, CMSS1, CNFN, CNN1, CNPY2, COA3, COA4, COA6, COA8, COL17A1, COL4A3, COL8A2, COL9A3, COMMD1, COMMD3, COMMD4, COMMD6, COMMD7, COMMD8, COMP, COMTD1, COPE, COPRS, COPS6, COPS9, COPZ2, COQ3, CORO2A, COTL1, COX14, COX17, COX4I1, COX5A, COX5B, COX6A1, COX6B1, COX6C, COX7A1, COX7A2, COX7B, COX7C, COX8A, COXFA4L3, CPA4, CPED1, CPPED1, CRABP2, CRCP, CRIP2, CRISP3, CRLF1, CRNN, CRY1, CRYAB, CSNK2B, CSPG5, CSRP2, CST2, CST6, CSTB, CTAGE1, CTNNAL1, CTPS1, CTU1, CTU2, CTXN1, CUEDC2, CUTA, CWC15, CXADR, CYBA, CYCS, CYP24A1, CYSTM1, CYTIP, DAD1, DAPK3, DAZL, DBI, DCAF13, DCLK2, DCTN6, DCTPP1, DCXR, DDAH1, DDAH2, DDIT3, DDRGK1, DDX19A, DDX39A, DECR2, DEF8, DES, DGCR6L, DGUOK, DHRS4L2, DHRS7B, DIAPH3, DIRAS1, DKK2, DLL3, DNAH5, DNAJC22, DNAJC30, DNPH1, DOHH, DOK7, DPCD, DPF1, DPM1, DPM3, DPY30, DRAP1, DSG3, DSTN, DTD1, DTD2, DTYMK, DUSP1, DUSP14, DUSP2, DUSP23, DYNLL1, DYNLT1, DYNLT2B, DYRK4, DYSF, E2F1, EBNA1BP2, EBP, EBPL, ECHDC3, ECHS1, ECI1, ECI2, EDF1, EDN1, EEF1AKMT1, EEF1AKMT2, EEF1AKMT4, EEF1B2, EEF1E1, EEPD1, EFHD2, EGF, EGFL7, EHBP1L1, EHD1, EIF2B3, EIF2S2, EIF3K, EIF4EBP1, EIF5B, EIF6, EIPR1, ELOB, ELOC, EMG1, EMP3, ENDOG, ENY2, EPB41L4B, EPPK1, EPS8L1, ERCC1, ERICH5, ETFB, ETHE1, ETV7, EVA1B, EXOC6, EXOSC4, EXOSC7, EXTL1, EZR, F3, FAAP20, FABP5, FAM167B, FAM174C, FAM180A, FAM229B, FAM50A, FAM89B, FASTK, FAU, FBXL15, FBXO2, FEN1, FEZ2, FGF1, FGF14, FGL2, FHL1, FIS1, FKBP1B, FKBP2, FKBPL, FLOT1, FLYWCH2, FMN2, FOLR3, FOXL2, FRG1, FSCN2, FSTL3, FUOM, FXN, FZD9, GABARAPL2, GABBR2, GAD1, GADD45A, GADD45B, GADD45GIP1, GALNT3, GALNT6, GALNT9, GALR2, GAMT, GAR1, GAS6, GCAT, GCOM1, GCSH, GDPD5, GDPGP1, GEMIN2, GEMIN6, GEMIN7, GET1, GGCT, GIMD1, GINS2, GIP, GIPC1, GIPC2, GJC2, GLRX2, GLRX3, GLS, GPATCH4, GPER1, GPHRA, GPRC5A, GPRC5B, GPX1, GPX3, GPX4, GRAMD2B, GRB14, GSTM3, GSTO1, GSTP1, GSTZ1, GTF2A2, GTF2H5, GTF3A, GTF3C6, GTPBP8, GUK1, H1-2, H2AJ, H2BC11, H2BC8, H4C9, HACD1, HAGH, HAGHL, HAO1, HAT1, HBEGF, HBQ1, HDDC2, HDIP1, HGD, HIBCH, HIGD1A, HIGD2A, HIKESHI, HINT1, HIRA, HKDC1, HLA-DQA2, HMOX2, HOATZ, HOMER3, HOXB7, HOXC8, HPF1, HPGDS, HPRT1, HRAS, HRCT1, HS3ST5, HSCB, HSD17B10, HSD17B14, HSD17B6, HSPA1A, HSPB1, HSPB3, HSPB7, HSPB8, HSPBP1, HSPE1, IDO1, IFFO2, IFI27L1, IFI27L2, IFTAP, IGFBP1, IGFBP2, IGFBP3, IGFBP5, IGFN1, IGSF23, IL12A, IL13, IL17B, IL17D, IL18, IL7R, ILKAP, IMMP1L, IMP3, INA, INKA1, INTS13, IRAG1, ISL1, ISOC2, ISY1, ITGAE, ITGB1BP1, ITIH3, ITPA, JAM2, JCHAIN, JDP2, JMJD4, JOSD2, JPT1, JPT2, JTB, JUP, KBTBD8, KCNF1, KCNIP3, KCNK6, KCNK7, KCNMB4, KCNN4, KCTD20, KCTD4, KCTD8, KIF9, KIRREL3, KISS1, KIT, KLC1, KLF2, KLF5, KPNA2, KRT13, KRT14, KRT17, KRT18, KRT19, KRT32, KRT33B, KRT4, KRT5, KRT7, KRT80, KRT86, KRTAP1-1, KRTAP2-3, KRTAP21-2, KRTAP4-9, KRTAP5-9, KTI12, LAGE3, LAMTOR2, LAMTOR4, LAMTOR5, LANCL3, LCE1E, LCMT1, LDB3, LDHB, LGALS1, LIMS2, LIN7C, LLPH, LMNA, LMO7, LMOD1, LOC102724200, LOC389831, LRRC1, LRRC3, LRRC45, LRRFIP2, LRRN3, LRRN4CL, LSM10, LSM3, LSM4, LSM5, LSM7, LSR, LTC4S, LTF, LTV1, LYAR, LYL1, LYLDT1, LYRM4, LYSMD2, MACROD1, MAD2L1BP, MAGIX, MAGOH, MAK16, MALSU1, MANF, MAP1LC3A, MAP2K2, MARCHF4, MBLAC1, MCOLN2, MCRIP1, MCRIP2, MCTS1, MDH1, MDH2, MED10, MED18, MED27, MEI4, MESP1, METRN, MGARP, MGMT, MGP, MICOS10, MICOS13, MIEN1, MISO1, MKX, MNAT1, MND1, MOB2, MOK, MORN2, MPC1, MPC2, MPDU1, MPP7, MPST, MPV17L, MRM3, MRPL1, MRPL11, MRPL12, MRPL13, MRPL14, MRPL17, MRPL20, MRPL21, MRPL23, MRPL24, MRPL27, MRPL28, MRPL33, MRPL37, MRPL4, MRPL41, MRPL47, MRPL48, MRPL51, MRPL52, MRPL54, MRPL55, MRPL58, MRPS12, MRPS21, MRPS23, MRPS25, MRPS34, MRPS6, MRPS7, MRPS9, MRTO4, MSRA, MSRB1, MSRB2, MT1A, MT1E, MT1G, MT1M, MT1X, MT2A, MTARC1, MTCH2, MTLN, MTRES1, MTUS2, MVD, MYBL1, MYCBP, MYDGF, MYL12A, MYL12B, MYL6, MYL6B, MYL9, MYOC, MYOZ2, MZT2A, MZT2B, NAA10, NAA38, NACA, NACAD, NANOS1, NANOS3, NANS, NAP1L1, NAT14, NAXE, NBDY, NCF2, NDUFA1, NDUFA11, NDUFA2, NDUFA3, NDUFA6, NDUFA8, NDUFA9, NDUFAB1, NDUFAF1, NDUFAF2, NDUFAF4, NDUFAF8, NDUFB1, NDUFB10, NDUFB11, NDUFB2, NDUFB3, NDUFB6, NDUFB7, NDUFB8, NDUFB9, NDUFC1, NDUFC2, NDUFS3, NDUFS4, NDUFS5, NDUFS6, NDUFS7, NDUFS8, NDUFV1, NECAP2, NEDD4L, NEDD8, NEDD9, NELFE, NENF, NEXN, NF2, NFE2L3, NFIB, NFKBIA, NFKBIB, NFKBIE, NFU1, NGDN, NGF, NHERF1, NHERF2, NHSL2, NICOL1, NLRP1, NLRP2, NME1, NME3, NNAT, NOG, NOP10, NOP16, NOPCHAP1, NOSIP, NPAS1, NPDC1, NPIPB12, NPIPB15, NPM3, NPPB, NQO1, NR5A2, NRG1, NRXN3, NSMCE1, NT5C, NT5C3B, NT5DC3, NTF4, NTHL1, NTSR1, NUDC, NUDT1, NUDT14, NUDT16L1, NUDT18, NUPR1, NUTF2, NXPH3, NXT1, OAZ1, OAZ3, OCIAD2, ODAD2, ODC1, OGFRL1, OLAH, OLR1, OR51B5, ORMDL2, OST4, OXCT2, OXLD1, OXTR, P2RX5, P2RY2, PACSIN3, PADI1, PAFAH1B3, PARD6B, PARK7, PARL, PAWR, PAX9, PAXX, PBDC1, PCDH10, PCLAF, PCMT1, PDCD1LG2, PDCD2, PDCD2L, PDCD5, PDCL3, PDE11A, PDE4DIP, PDLIM1, PDLIM2, PDLIM4, PDRG1, PDSS1, PDZK1IP1, PEAR1, PET100, PFDN2, PFDN4, PFDN5, PFDN6, PFN1, PGLS, PGP, PHLDA2, PHOSPHO2, PHPT1, PHYHIP, PIGU, PIN1, PIN4, PINX1, PITX1, PKD1L1, PKN1, PKN3, PKP1, PKP2, PLA2G5, PLAAT1, PLAAT3, PLAAT4, PLCB4, PLCE1, PLEKHJ1, PLK2, PLN, PLPPR3, PMF1, PMM1, PMVK, PNKD, PODN, POLA2, POLB, POLE4, POLR1C, POLR2F, POLR2G, POLR2I, POLR2J, POLR2L, POLR3GL, POLR3K, POMP, POMZP3, POP4, POP5, POP7, POPDC2, PPA1, PPCDC, PPIA, PPIH, PPIL1, PPP1R14A, PPP1R14B, PPP1R16A, PPP1R35, PPP1R7, PPP4C, PPP4R4, PQBP1, PRADC1, PRAF2, PRDX1, PRDX5, PRDX6, PRELID1, PRELID3B, PRKAR1B, PRL, PRPF31, PRPH2, PRPS1, PRPSAP2, PRR13, PRR36, PRR5, PRR7, PRSS3, PSG1, PSG2, PSG6, PSMA1, PSMA2, PSMA3, PSMA4, PSMA5, PSMA7, PSMB1, PSMB2, PSMB3, PSMB4, PSMB5, PSMB6, PSMB7, PSMC3, PSMC5, PSMD13, PSMD4, PSME2, PSMG1, PSMG3, PSMG4, PTGR1, PTHLH, PTMS, PTPRB, PTPRQ, PTRH2, PTRHD1, PTS, PTTG1, PUSL1, PXDC1, PXMP2, PYCARD, PYCR2, PYCR3, QDPR, R3HCC1, RAB13, RAB32, RAB5C, RABAC1, RABIF, RAC1, RAC3, RAMP1, RAN, RANBP1, RANGAP1, RARS1, RASSF1, RASSF3, RASSF7, RBM3, RBM8A, RBPMS2, RBX1, RCAN1, RDH10, REEP2, REN, RERGL, REX1BD, REXO2, RFLNB, RGMB, RGS20, RGS4, RGS5, RGS9, RGS9BP, RHBDL1, RHBDL2, RHCG, RHOC, RHOD, RIDA, RNASEH2C, RNF128, RNF144B, RNF181, RNF222, RNF25, RNF7, ROMO1, RP9, RPA3, RPF2, RPL10A, RPL11, RPL13, RPL13A, RPL18, RPL19, RPL21, RPL22, RPL22L1, RPL23, RPL23A, RPL24, RPL26, RPL26L1, RPL27, RPL27A, RPL28, RPL29, RPL31, RPL32, RPL34, RPL35, RPL35A, RPL36, RPL36AL, RPL37, RPL37A, RPL38, RPL39, RPL39L, RPL41, RPL5, RPL6, RPL7, RPL7A, RPL8, RPL9, RPLP1, RPLP2, RPP25, RPP38, RPS10, RPS11, RPS12, RPS13, RPS14, RPS15, RPS15A, RPS16, RPS18, RPS19, RPS19BP1, RPS20, RPS21, RPS23, RPS24, RPS25, RPS26, RPS27, RPS27A, RPS28, RPS29, RPS3, RPS3A, RPS4X, RPS5, RPS6, RPS7, RPS8, RPS9, RPSA, RRAGC, RRP1, RRP36, RRP7A, RSPH9, RTKN2, RTN4IP1, RTP3, RTRAF, RWDD1, RXFP1, S100A10, S100A13, S100A14, S100A16, S100A2, S100A3, S100A4, S100A6, S100A8, S100A9, S100B, SAA1, SAC3D1, SAP18, SAT1, SCAND1, SCARF2, SCGB3A2, SCN5A, SCN9A, SCX, SDC4, SDF2, SDF2L1, SDHAF1, SDHAF2, SDHB, SEC11C, SEC22A, SEC61B, SEC61G, SEL1L2, SELENOH, SELENOK, SELENOM, SELENOW, SEM1, SERF2, SERGEF, SERINC2, SERPINA6, SERPINB10, SERPINB2, SERPINB7, SERPINE2, SF3B5, SF3B6, SFR1, SFRP1, SGCD, SH2D5, SH3RF2, SHBG, SHPK, SHROOM3, SHTN1, SIL1, SIRT7, SIVA1, SKIC8, SKP1, SLC16A14, SLC1A7, SLC22A16, SLC25A10, SLC25A33, SLC25A4, SLC27A5, SLC29A4, SLC2A8, SLC35F2, SLC39A3, SLC39A4, SLCO1A2, SLCO4A1, SLFNL1, SLIRP, SLX9, SMAGP, SMDT1, SMIM12, SMIM26, SMIM7, SNCG, SNF8, SNRNP25, SNRNP35, SNRPB, SNRPC, SNRPD1, SNRPD2, SNRPD3, SNRPE, SNRPF, SNRPG, SNRPN, SNU13, SOCS1, SOD1, SOST, SPAAR, SPANXB1, SPATA24, SPATA33, SPC24, SPINK4, SPINK5, SPINT2, SPP1, SPR, SPRN, SPRR2A, SPRR3, SPRYD7, SQOR, SRA1, SRI, SRM, SRP19, SRPRB, SS18L2, SSBP1, SSNA1, SSR2, SSR3, SSR4, SSU72, ST8SIA5, STARD10, STATH, STK38, STK39, STMN1, STMP1, STOML1, STOX2, STX8, STYK1, STYXL1, SUB1, SUCLG1, SUCNR1, SUGCT, SUGT1, SULT1B1, SURF1, SURF2, SUSD2, SUSD3, SVIP, SWI5, SYCE1L, SYNGR2, SYT14, TACSTD2, TAF13, TAFA5, TAGLN, TAGLN3, TALDO1, TATDN2, TAX1BP3, TBC1D1, TBCA, TBCB, TCEAL3, TCF21, TCIM, TDRD1, TEAD4, TEDC1, TESMIN, TEX30, TFPT, TGFBR3L, THOC7, THOP1, TIMM10, TIMM13, TIMM17A, TIMM50, TIMM8A, TIMM8B, TIMM9, TIMP3, TINAGL1, TK1, TLCD1, TLL1, TM2D2, TM4SF20, TMA7, TMBIM4, TMEM102, TMEM11, TMEM141, TMEM147, TMEM14B, TMEM158, TMEM160, TMEM187, TMEM205, TMEM208, TMEM219, TMEM225B, TMEM238, TMEM255B, TMEM256, TMEM52, TMEM54, TMEM70, TMPRSS11B, TMPRSS11E, TMSB10, TMSB4X, TMUB1, TNFRSF11A, TNFSF9, TNNC1, TOMM22, TOMM7, TOR1AIP2, TPD52, TPD52L1, TPGS1, TPM2, TPM3, TPRG1L, TPRKB, TPT1, TRAPPC2B, TRAPPC2L, TRAPPC4, TRIR, TRMT112, TRMT61A, TRMT9B, TRNP1, TRPM2, TSFM, TSLIG1, TSPAN13, TSPAN18, TSPAN2, TSPAN8, TSPO, TSR3, TSSC4, TST, TTC1, TTC32, TUBA1A, TUBA4A, TUBB, TUBB2A, TUBB2B, TUBB4B, TUBB6, TUFT1, TUSC2, TWF2, TXN, TXNDC17, TXNDC9, TXNL4A, TXNRD2, UBA52, UBE2D4, UBE2F, UBE2J2, UBE2S, UBL5, UCHL1, UCHL3, UFD1, UPB1, UQCC2, UQCC3, UQCC4, UQCC5, UQCC6, UQCR10, UQCR11, UQCRB, UQCRC1, UQCRFS1, UQCRH, UQCRHL, UQCRQ, UROS, USP53, UTP11, UXT, VAMP5, VBP1, VDAC2, VKORC1, VPS28, VPS29, VPS33B, VPS4A, WDR1, WDR46, WDR77, WDR83, WFDC1, WNT2B, WNT5B, WRAP53, XRCC4, XTBD1, YBEY, YIF1B, ZBED2, ZCRB1, ZDHHC14, ZFAND2A, ZFAND2B, ZFP57, ZNF185, ZNF205, ZNF358, ZNF428, ZNF511, ZNF524, ZNF560, ZNF563, ZNF622, ZNF69, ZNF771, ZNHIT1, ZNHIT2, ZNRD2
Column: 13287_2021_2444_MOESM5_ESM.xlsx-Sheet1-Table_S6_Downregulated_genes_HD-MSCs_vs_AML-MSCs
Caption: 10, 12. The differentially expressed genes were listed in Additional file 4: Additional Table S**5**  Additional file 5: Additional Table S6. The downregulated genes (HD-MSCs vs AML-MSCs)

Genes (1485): AAMDC, ABCF2, ABRACL, ACOT7, ACOT8, ACOX3, ACTA2, ACTB, ACTG1, ADAM33, ADAMTSL5, ADARB1, ADISSP, ADRA1D, ADRA2C, ADRB2, AFP, AGPAT2, AIP, AK6, AKR1B1, ALDH1A1, ALDH1B1, ALDH2, ALDH3A1, ALDH4A1, ALG14, ALKBH7, ALYREF, AMIGO2, ANAPC11, ANAPC13, ANAPC7, ANKRD1, ANKRD2, ANKRD39, ANKRD9, ANKS3, ANO2, ANO3, ANTKMT, ANXA1, ANXA10, ANXA2, ANXA3, AP1S3, AP2S1, APIP, APRT, AQP3, AQP8, ARHGDIG, ARL16, ARL2, ARL3, ARL4A, ARL4D, ARPC1A, ARPC3, ARPC4, ARPC5L, ARTN, ASB3, ASCL5, ASPHD1, ASRGL1, ATAD3A, ATG3, ATOX1, ATP10A, ATP5F1C, ATP5F1D, ATP5F1E, ATP5IF1, ATP5MC1, ATP5MC3, ATP5ME, ATP5MF, ATP5MG, ATP5MJ, ATP5MK, ATP5PB, ATP5PD, ATP5PF, ATP5PO, ATP6V0B, ATP6V0D1, ATP6V0E1, ATP6V1D, ATP6V1E1, ATP8B1, ATRNL1, AURKAIP1, AVEN, B3GALT2, B3GALT6, B3GAT3, B9D1, B9D2, BABAM1, BAD, BAG1, BBLN, BCAR3, BCAT2, BCCIP, BCL2L12, BCL7C, BEND7, BEX1, BEX3, BID, BLCAP, BLOC1S1, BLOC1S2, BLVRA, BOLA3, BOP1, BORCS8, BPNT1, BRI3, BRIX1, BRMS1, BTBD6, BTF3, BUD23, BUD31, BYSL, C12orf56, C12orf57, C12orf75, C15orf61, C19orf25, C19orf81, C1orf122, C1orf198, C1orf35, C1orf52, C22orf15, C3orf52, C5orf46, C8orf34, C8orf48, C8orf58, C8orf76, CACYBP, CALB2, CALD1, CALM2, CALY, CAMTA1, CAPG, CAPN2, CAPSL, CASP3, CATSPERH, CAV2, CAVIN2, CAVIN4, CBR1, CBR3, CBY1, CCDC107, CCDC12, CCDC124, CCDC137, CCDC152, CCDC157, CCDC167, CCDC190, CCDC28B, CCDC81, CCDC85B, CCER2, CCL13, CCL26, CCM2, CCN1, CCN2, CCN5, CCND2, CCND3, CCNH, CCNQ, CCT3, CCT7, CCZ1, CD24, CD274, CD9, CDC26, CDC34, CDC37, CDC42EP5, CDH4, CDH8, CDK15, CDK5, CDKN2A, CENPS, CENPW, CENPX, CERKL, CERS1, CFHR1, CFL1, CHAC1, CHAC2, CHCHD1, CHCHD2, CHCHD5, CHCHD6, CHCHD7, CHD4, CHLSN, CHMP2A, CIAO2B, CIB1, CISD1, CISD3, CITED2, CITED4, CKB, CKS1B, CLDN1, CLDN11, CLDN5, CLIC1, CLIC3, CLMB, CLTA, CLTB, CMC2, CMSS1, CNFN, CNN1, CNPY2, COA3, COA4, COA6, COA8, COL17A1, COL4A3, COL8A2, COL9A3, COMMD1, COMMD3, COMMD4, COMMD6, COMMD7, COMMD8, COMP, COMTD1, COPE, COPRS, COPS6, COPS9, COPZ2, COQ3, CORO2A, COTL1, COX14, COX17, COX4I1, COX5A, COX5B, COX6A1, COX6B1, COX6C, COX7A1, COX7A2, COX7B, COX7C, COX8A, COXFA4L3, CPA4, CPED1, CPPED1, CRABP2, CRCP, CRIP2, CRISP3, CRLF1, CRNN, CRY1, CRYAB, CSNK2B, CSPG5, CSRP2, CST2, CST6, CSTB, CTAGE1, CTNNAL1, CTPS1, CTU1, CTU2, CTXN1, CUEDC2, CUTA, CWC15, CXADR, CYBA, CYCS, CYP24A1, CYSTM1, CYTIP, DAD1, DAPK3, DAZL, DBI, DCAF13, DCLK2, DCTN6, DCTPP1, DCXR, DDAH1, DDAH2, DDIT3, DDRGK1, DDX19A, DDX39A, DECR2, DEF8, DES, DGCR6L, DGUOK, DHRS4L2, DHRS7B, DIAPH3, DIRAS1, DKK2, DLL3, DNAH5, DNAJC22, DNAJC30, DNPH1, DOHH, DOK7, DPCD, DPF1, DPM1, DPM3, DPY30, DRAP1, DSG3, DSTN, DTD1, DTD2, DTYMK, DUSP1, DUSP14, DUSP2, DUSP23, DYNLL1, DYNLT1, DYNLT2B, DYRK4, DYSF, E2F1, EBNA1BP2, EBP, EBPL, ECHDC3, ECHS1, ECI1, ECI2, EDF1, EDN1, EEF1AKMT1, EEF1AKMT2, EEF1AKMT4, EEF1B2, EEF1E1, EEPD1, EFHD2, EGF, EGFL7, EHBP1L1, EHD1, EIF2B3, EIF2S2, EIF3K, EIF4EBP1, EIF5B, EIF6, EIPR1, ELOB, ELOC, EMG1, EMP3, ENDOG, ENY2, EPB41L4B, EPPK1, EPS8L1, ERCC1, ERICH5, ETFB, ETHE1, ETV7, EVA1B, EXOC6, EXOSC4, EXOSC7, EXTL1, EZR, F3, FAAP20, FABP5, FAM167B, FAM174C, FAM180A, FAM229B, FAM50A, FAM89B, FASTK, FAU, FBXL15, FBXO2, FEN1, FEZ2, FGF1, FGF14, FGL2, FHL1, FIS1, FKBP1B, FKBP2, FKBPL, FLOT1, FLYWCH2, FMN2, FOLR3, FOXL2, FRG1, FSCN2, FSTL3, FUOM, FXN, FZD9, GABARAPL2, GABBR2, GAD1, GADD45A, GADD45B, GADD45GIP1, GALNT3, GALNT6, GALNT9, GALR2, GAMT, GAR1, GAS6, GCAT, GCOM1, GCSH, GDPD5, GDPGP1, GEMIN2, GEMIN6, GEMIN7, GET1, GGCT, GIMD1, GINS2, GIP, GIPC1, GIPC2, GJC2, GLRX2, GLRX3, GLS, GPATCH4, GPER1, GPHRA, GPRC5A, GPRC5B, GPX1, GPX3, GPX4, GRAMD2B, GRB14, GSTM3, GSTO1, GSTP1, GSTZ1, GTF2A2, GTF2H5, GTF3A, GTF3C6, GTPBP8, GUK1, H1-2, H2AJ, H2BC11, H4C9, HACD1, HAGH, HAGHL, HAO1, HAT1, HBEGF, HBQ1, HDDC2, HDIP1, HGD, HIBCH, HIGD1A, HIGD2A, HIKESHI, HINT1, HIRA, HKDC1, HLA-DQA2, HMOX2, HOATZ, HOMER3, HOXB7, HOXC8, HPF1, HPGDS, HPRT1, HRAS, HRCT1, HS3ST5, HSCB, HSD17B10, HSD17B14, HSD17B6, HSPA1A, HSPB1, HSPB3, HSPB7, HSPB8, HSPBP1, HSPE1, IDO1, IFFO2, IFI27L1, IFI27L2, IFTAP, IGFBP1, IGFBP2, IGFBP3, IGFBP5, IGFN1, IGSF23, IL12A, IL13, IL17B, IL17D, IL18, IL7R, ILKAP, IMMP1L, IMP3, INA, INKA1, INTS13, IRAG1, ISL1, ISOC2, ISY1, ITGAE, ITGB1BP1, ITIH3, ITPA, JAM2, JCHAIN, JDP2, JMJD4, JOSD2, JPT1, JPT2, JTB, JUP, KBTBD8, KCNF1, KCNIP3, KCNK6, KCNK7, KCNMB4, KCNN4, KCTD20, KCTD4, KCTD8, KIF9, KIRREL3, KISS1, KIT, KLC1, KLF2, KLF5, KPNA2, KRT13, KRT14, KRT17, KRT18, KRT19, KRT32, KRT33B, KRT4, KRT5, KRT7, KRT80, KRT86, KRTAP1-1, KRTAP2-3, KRTAP21-2, KRTAP4-9, KRTAP5-9, KTI12, LAGE3, LAMTOR2, LAMTOR4, LAMTOR5, LANCL3, LCE1E, LCMT1, LDB3, LDHB, LGALS1, LIMS2, LIN7C, LLPH, LMNA, LMO7, LMOD1, LRRC1, LRRC3, LRRC45, LRRFIP2, LRRN3, LRRN4CL, LSM10, LSM3, LSM4, LSM5, LSM7, LSR, LTC4S, LTF, LTV1, LYAR, LYL1, LYLDT1, LYRM4, LYSMD2, MACROD1, MAD2L1BP, MAGIX, MAGOH, MAK16, MALSU1, MANF, MAP1LC3A, MAP2K2, MBLAC1, MCOLN2, MCRIP1, MCRIP2, MCTS1, MDH1, MDH2, MED10, MED18, MED27, MEI4, MESP1, METRN, MGARP, MGMT, MGP, MICOS10, MICOS13, MIEN1, MISO1, MKX, MMP23B, MNAT1, MND1, MOB2, MOK, MORN2, MPC1, MPC2, MPDU1, MPP7, MPST, MPV17L, MRM3, MRPL1, MRPL11, MRPL12, MRPL13, MRPL14, MRPL17, MRPL20, MRPL21, MRPL23, MRPL24, MRPL27, MRPL28, MRPL33, MRPL37, MRPL4, MRPL41, MRPL47, MRPL48, MRPL51, MRPL52, MRPL54, MRPL55, MRPL58, MRPS12, MRPS21, MRPS23, MRPS25, MRPS34, MRPS6, MRPS7, MRPS9, MRTO4, MSRA, MSRB1, MSRB2, MT-CO2, MT1A, MT1E, MT1G, MT1M, MT1X, MT2A, MTCH2, MTLN, MTRES1, MTUS2, MVD, MYBL1, MYCBP, MYDGF, MYL12A, MYL12B, MYL6, MYL6B, MYL9, MYOC, MYOZ2, MZT2A, MZT2B, NAA10, NAA38, NACA, NACAD, NANOS1, NANOS3, NANS, NAP1L1, NAT14, NAXE, NBDY, NCF2, NDUFA1, NDUFA11, NDUFA2, NDUFA3, NDUFA6, NDUFA8, NDUFA9, NDUFAB1, NDUFAF1, NDUFAF2, NDUFAF4, NDUFAF8, NDUFB1, NDUFB10, NDUFB11, NDUFB2, NDUFB3, NDUFB6, NDUFB7, NDUFB8, NDUFB9, NDUFC1, NDUFC2, NDUFS3, NDUFS4, NDUFS5, NDUFS6, NDUFS7, NDUFS8, NDUFV1, NECAP2, NEDD4L, NEDD8, NEDD9, NELFE, NENF, NEXN, NF2, NFE2L3, NFIB, NFKBIA, NFKBIB, NFKBIE, NFU1, NGDN, NGF, NHERF1, NHERF2, NHSL2, NICOL1, NLRP1, NLRP2, NME1, NME3, NNAT, NOG, NOP10, NOP16, NOPCHAP1, NOSIP, NPAS1, NPDC1, NPIPB12, NPIPB15, NPM3, NPPB, NQO1, NR5A2, NRG1, NRXN3, NSMCE1, NT5C, NT5C3B, NT5DC3, NTF4, NTHL1, NTSR1, NUDC, NUDT1, NUDT14, NUDT16L1, NUDT18, NUPR1, NUTF2, NXPH3, NXT1, OAZ1, OAZ3, OCIAD2, ODAD2, ODC1, OGFRL1, OLAH, OLR1, OR51B5, ORMDL2, OST4, OXCT2, OXLD1, OXTR, P2RX5, P2RY2, PACSIN3, PADI1, PAFAH1B3, PARD6B, PARK7, PARL, PAWR, PAX9, PAXX, PBDC1, PCDH10, PCLAF, PCMT1, PDCD1LG2, PDCD2, PDCD2L, PDCD5, PDCL3, PDE11A, PDE4DIP, PDLIM1, PDLIM2, PDLIM4, PDRG1, PDSS1, PDZK1IP1, PEAR1, PET100, PFDN2, PFDN4, PFDN5, PFDN6, PFN1, PGLS, PGP, PHLDA2, PHOSPHO2, PHPT1, PHYHIP, PIGU, PIN1, PIN4, PINX1, PITX1, PKD1L1, PKN1, PKN3, PKP1, PKP2, PLA2G5, PLAAT1, PLAAT3, PLAAT4, PLCB4, PLCE1, PLEKHJ1, PLK2, PLN, PLPPR3, PMF1, PMM1, PMVK, PNKD, PODN, POLA2, POLB, POLE4, POLR1C, POLR2F, POLR2G, POLR2I, POLR2J, POLR2L, POLR3GL, POLR3K, POMP, POMZP3, POP4, POP5, POP7, POPDC2, PPA1, PPCDC, PPIA, PPIH, PPIL1, PPP1R14A, PPP1R14B, PPP1R16A, PPP1R35, PPP1R7, PPP4C, PPP4R4, PQBP1, PRADC1, PRAF2, PRDX1, PRDX5, PRDX6, PRELID1, PRELID3B, PRKAR1B, PRL, PRPF31, PRPH2, PRPS1, PRPSAP2, PRR13, PRR36, PRR5, PRR7, PRSS3, PSG1, PSG2, PSG6, PSMA1, PSMA2, PSMA3, PSMA4, PSMA5, PSMA7, PSMB1, PSMB2, PSMB3, PSMB4, PSMB5, PSMB6, PSMB7, PSMC3, PSMC5, PSMD13, PSMD4, PSME2, PSMG1, PSMG3, PSMG4, PTGR1, PTHLH, PTMS, PTPRB, PTPRQ, PTRH2, PTRHD1, PTS, PTTG1, PUSL1, PXDC1, PXMP2, PYCARD, PYCR2, PYCR3, QDPR, R3HCC1, RAB13, RAB32, RAB5C, RABAC1, RABIF, RAC1, RAC3, RAMP1, RAN, RANBP1, RANGAP1, RARS1, RASSF1, RASSF3, RASSF7, RBM3, RBM8A, RBPMS2, RBX1, RCAN1, RDH10, REEP2, REN, RERGL, REX1BD, REXO2, RFLNB, RGMB, RGS20, RGS4, RGS5, RGS9, RGS9BP, RHBDL1, RHBDL2, RHCG, RHOC, RHOD, RIDA, RNASEH2C, RNF128, RNF144B, RNF181, RNF222, RNF25, RNF7, ROMO1, RP9, RPA3, RPF2, RPL10A, RPL11, RPL13, RPL13A, RPL18, RPL19, RPL21, RPL22, RPL22L1, RPL23, RPL23A, RPL24, RPL26, RPL26L1, RPL27, RPL27A, RPL28, RPL29, RPL31, RPL32, RPL34, RPL35, RPL35A, RPL36, RPL36AL, RPL37, RPL37A, RPL38, RPL39, RPL39L, RPL41, RPL5, RPL6, RPL7, RPL7A, RPL8, RPL9, RPLP1, RPLP2, RPP25, RPP38, RPS10, RPS11, RPS12, RPS13, RPS14, RPS15, RPS15A, RPS16, RPS18, RPS19, RPS19BP1, RPS20, RPS21, RPS23, RPS24, RPS25, RPS26, RPS27, RPS27A, RPS28, RPS29, RPS3, RPS3A, RPS4X, RPS5, RPS6, RPS7, RPS8, RPS9, RPSA, RPSA2, RRAGC, RRP1, RRP36, RRP7A, RSPH9, RTKN2, RTN4IP1, RTP3, RTRAF, RWDD1, RXFP1, S100A10, S100A13, S100A14, S100A16, S100A2, S100A3, S100A4, S100A6, S100A8, S100A9, S100B, SAA1, SAC3D1, SAP18, SAT1, SCAND1, SCARF2, SCGB3A2, SCN5A, SCN9A, SCX, SDC4, SDF2, SDF2L1, SDHAF1, SDHAF2, SDHB, SEC11C, SEC22A, SEC61B, SEC61G, SEL1L2, SELENOH, SELENOK, SELENOM, SELENOW, SEM1, SERF2, SERGEF, SERINC2, SERPINA6, SERPINB10, SERPINB2, SERPINB7, SERPINE2, SF3B5, SF3B6, SFR1, SFRP1, SGCD, SH2D5, SH3RF2, SHBG, SHPK, SHROOM3, SHTN1, SIL1, SIRT7, SIVA1, SKIC8, SKP1, SLC16A14, SLC1A7, SLC22A16, SLC25A10, SLC25A33, SLC25A4, SLC27A5, SLC29A4, SLC2A8, SLC35F2, SLC39A3, SLC39A4, SLCO1A2, SLCO4A1, SLFNL1, SLIRP, SLX9, SMAGP, SMDT1, SMIM12, SMIM26, SMIM7, SNCG, SNF8, SNRNP25, SNRNP35, SNRPB, SNRPC, SNRPD1, SNRPD2, SNRPD3, SNRPE, SNRPF, SNRPG, SNRPN, SNU13, SOCS1, SOD1, SOST, SPAAR, SPANXB1, SPATA24, SPATA33, SPC24, SPINK4, SPINK5, SPINT2, SPP1, SPR, SPRN, SPRR2A, SPRR3, SPRYD7, SQOR, SRA1, SRI, SRM, SRP19, SRPRB, SS18L2, SSBP1, SSNA1, SSR2, SSR3, SSR4, SSU72, ST8SIA5, STARD10, STATH, STK38, STK39, STMN1, STMP1, STOML1, STOX2, STX8, STYK1, STYXL1, SUB1, SUCLG1, SUCNR1, SUGCT, SUGT1, SULT1B1, SURF1, SURF2, SUSD2, SUSD3, SVIP, SWI5, SYCE1L, SYNGR2, SYT14, TACSTD2, TAF13, TAFA5, TAGLN, TAGLN3, TALDO1, TATDN2, TAX1BP3, TBC1D1, TBC1D7, TBCA, TBCB, TCEAL3, TCF21, TCIM, TDRD1, TEAD4, TEDC1, TESMIN, TEX30, TFPT, TGFBR3L, THOC7, THOP1, TIMM10, TIMM13, TIMM17A, TIMM50, TIMM8A, TIMM8B, TIMM9, TIMP3, TINAGL1, TK1, TLCD1, TLL1, TM2D2, TM4SF20, TMA7, TMBIM4, TMEM102, TMEM11, TMEM141, TMEM147, TMEM14B, TMEM158, TMEM160, TMEM187, TMEM205, TMEM208, TMEM219, TMEM225B, TMEM238, TMEM255B, TMEM256, TMEM52, TMEM54, TMEM70, TMPRSS11B, TMPRSS11E, TMSB10, TMSB4X, TMUB1, TNFRSF11A, TNFSF9, TNNC1, TOMM22, TOMM7, TOR1AIP2, TPD52, TPD52L1, TPGS1, TPM2, TPM3, TPRG1L, TPRKB, TPT1, TRAPPC2B, TRAPPC2L, TRAPPC4, TRIR, TRMT112, TRMT61A, TRMT9B, TRNP1, TRPM2, TSFM, TSLIG1, TSPAN13, TSPAN18, TSPAN2, TSPAN8, TSPO, TSR3, TSSC4, TST, TTC1, TTC32, TUBA1A, TUBA4A, TUBB, TUBB2A, TUBB2B, TUBB4B, TUBB6, TUFT1, TUSC2, TWF2, TXN, TXNDC17, TXNDC9, TXNL4A, TXNRD2, UBA52, UBE2D4, UBE2F, UBE2J2, UBE2S, UBL5, UCHL1, UCHL3, UFD1, UPB1, UQCC2, UQCC3, UQCC4, UQCC5, UQCC6, UQCR10, UQCR11, UQCRB, UQCRC1, UQCRFS1, UQCRH, UQCRHL, UQCRQ, UROS, USP53, UTP11, UXT, VAMP5, VBP1, VDAC2, VKORC1, VPS28, VPS29, VPS33B, VPS4A, WDR1, WDR46, WDR77, WDR83, WFDC1, WNT2B, WNT5B, WRAP53, XRCC4, XTBD1, YBEY, YIF1B, ZBED2, ZCRB1, ZDHHC14, ZFAND2A, ZFAND2B, ZFP57, ZNF185, ZNF205, ZNF358, ZNF428, ZNF511, ZNF524, ZNF560, ZNF563, ZNF622, ZNF69, ZNF771, ZNHIT1, ZNHIT2, ZNRD2
Column: 13287_2021_2444_MOESM5_ESM.xlsx-Sheet1-Unnamed_12
Caption: 10, 12. The differentially expressed genes were listed in Additional file 4: Additional Table S**5**  Additional file 5: Additional Table S6. The downregulated genes (HD-MSCs vs AML-MSCs)

Paper: PMC8233618 (part 1 of 2)
